Gene lists read by software from the paper's tables and supplementary files (Rummagene). Names were converted to human gene symbols, whatever the organism studied; row order is not kept.

Genes (40): TP63 HLA-DRB1 CDKN2A HLA-DQA2 FADS1 JAML MPHOSPH6 HLA-DRB5 SKIC2 PALM MPZL3 FADS2 DDR1 HCN2 SECISBP2L HLA-DPB1 FGF7 MTAP NUS1 EEF1AKMT2 TEX9 HFE HLA-DRB4 DCBLD1 FAIM ACTRT3 GALK2 CNN2 AGER TFEB FBXO9 HLA-DRA IER3 PSORS1C2 TAP2 SCGB2A2 ACVR1B TMEM258 MAT2A BEST1
Column: 41467_2023_38196_MOESM7_ESM.xlsx-Supplementary_Data_4-Unnamed_7
Caption: (TWAS) analyses were conducted. Initial stratified LD score regression36 using GTEx data (Supplementary Fig. **4**)  Supplementary Data 4

Genes (5): DCBLD1 JAML ELF5 MPZL3 FADS1
Column: 41467_2023_38196_MOESM9_ESM.xlsx-Supplementary_Data_6-Unnamed_2
Caption: FADS1 as a susceptibility gene from the 11q12.2 locus (TWAS P = 3.01 × 10−**6**)  Supplementary Data 6

Genes (9): GCLC FADS1 PIK3CB PDGFC KCTD8 PALM RFX7 GPR37 DTNB
Column: 41467_2023_Article_38196.nxml--Unnamed_3
Caption: populations and genotyped them in an independent data set of 9905 LUAD cases and 1**2**  Novel genetic variants associated with lung adenocarcinoma in East AsiansGenesPIK3CBDTNBFADS1FGF7, SECISBP2LFAM53B, METTL10GPR37GCLCPALMRFX7KCTD8PDGFC

Paper: PMC10220065
